Source: Rummagene, which extracts columns of genes from supplementary tables. Genes are given as human symbols even where the study used another organism, and not in the table's order.

Genes (206): ABCA5, ABCB1, ABCC12, ABI3BP, ADAM2, ADAM9, ADAMTS5, ADGRA2, AFTPH, AKAP9, ANKRD52, ANO1, ARFGEF2, ASH2L, ATAD5, ATG4D, ATP11A, ATP1A4, ATP2B2, BCAT1, BCL11A, BRWD1, BRWD3, C19orf12, CACNA1A, CACNA1G, CAPRIN2, CCNE1, CCT6A, CD22, CD4, CD96, CDC6, CDK8, CHERP, CLOCK, CNTN5, COL1A1, COL20A1, COLEC12, CSF3, CYP11B2, DGKA, DLC1, DLG2, DLGAP1, DYRK1B, ECM1, EGFR, EPHA6, EPPK1, ERBB2, ESF1, EYA1, FAM171A1, FAT3, FBLN2, FES, FGF3, FNDC3B, GLI3, GNPNAT1, GOLIM4, GPR108, GSX1, GUCY1A2, HAUS6, HID1, HIVEP3, HM13, HOOK2, IGHMBP2, IKZF1, IL7R, INTS3, ITGB4, ITPRIPL1, JUP, KCNB1, KIF5A, KIT, KRT38, KRT9, KRTAP17-1, KRTAP4-1, KRTAP4-11, KRTAP4-5, KRTAP4-6, KRTAP4-7, KRTAP4-8, KRTAP9-1, KRTAP9-9, LGALS3BP, LRP5, LRRIQ4, MACF1, MAP3K10, MAP3K13, MARCHF10, MCF2L2, MED1, MED24, MEF2A, MEP1A, MLLT3, MLLT6, MMP1, MMP27, MMP8, MTHFD2L, MUC16, MYC, MYOM1, NBAS, NCAN, NECTIN2, NFKBIZ, NLRP4, NLRP8, NOS1, NOTCH3, NSD3, NUMBL, NUP107, OR7D2, OSBPL1A, PABPC1, PAMR1, PCIF1, PCLO, PDGFRA, PEX1, PHF20, PLOD3, PLXDC1, POM121L12, POP4, PPAN-P2RY11, PPFIA1, PRB2, PREX2, PROCA1, PRR23B, PRX, PSCA, PSMD3, RANBP6, RASSF8, RECQL, RIMS2, RLF, RYR3, SACK1B, SAMD14, SAMD9L, SANBR, SEC16A, SERPINI1, SETDB1, SGK1, SHANK2, SHARPIN, SI, SKP2, SLC29A3, SLC45A4, SLC6A3, SMCHD1, SPAG17, SPTBN4, SRCIN1, TCIRG1, TESMIN, TEX15, THEM6, TMCO2, TNIK, TRHDE, TRIM37, TRPA1, TRPC1, TRPC4AP, TSHZ2, TSPAN9, TTN, UNC13B, UNC5D, URI1, USP17L2, USP34, VOPP1, WSB1, XIRP2, YIPF2, ZDHHC21, ZFC3H1, ZNF217, ZNF229, ZNF302, ZNF521, ZNF527, ZNF536, ZNF570, ZNF607, ZNF639, ZPBP2
Column: NIHMS60838-supplement-Supplementary_Data_1.xlsx-Supplementary_Data1-Supplementary_Data_1_Co-localization_of_mutation_with_Focal_amplification; NIHMS60838-supplement-Supplementary_Data_2.xlsx-Supplementary_Table_2_2-Gene
Caption: cancer such as NOTCH3, EPHA6, and other oncogenes including CCNE1, BCL11A, WHSC1L1 and CDK8 (**Supplementary Data 1**)

Genes (259): ABCA6, ABCC11, ABCC6, ACSF2, ACSS1, ACVR1C, ADAMTS12, ADAMTS16, ADCY5, ADGRB3, ADGRL2, AHNAK, ANKRD24, ANKRD30B, ANKS1B, ANO2, APC, APOA5, ASPM, ASXL3, ATMIN, ATP6V0A4, ATP7B, ATP8B1, ATXN7L3, BBX, BLTP3B, BNC2, BRD8, CACNA2D3, CACNG3, CALCR, CAPN1, CCDC186, CCT8L2, CD2AP, CDC20B, CENPE, CENPV, CEP250, CEP78, CETN1, CFTR, CHAT, CHD5, CHD6, CHRM2, CNTN2, CNTNAP2, COL4A4, COL4A6, CTSG, CUX1, DACH2, DBX2, DCLRE1C, DDIT3, DGLUCY, DHX9, DNAH17, DNMBP, DOCK9, EDIL3, EFNA4, EGFR, EIF5, ELF4, EN2, ENPP7, EVI2A, EXOSC9, EYS, FAM194C, FLG, FRAS1, FSIP2, FSTL4, FUBP1, GARIN1A, GDF10, GEMIN8, GIMAP6, GLUL, GLYCTK, GRAMD1A, GRIN2A, GRM4, GSN, GZMK, HBS1L, HGF, HSPA5, HTR1B, IL33R, ITGAE, JAK1, JPH3, KCNA3, KCNA5, KCNK10, KEL, KIF4B, KIF6, KLHDC2, KLHL25, KMT2A, KRABD3, KRT31, KSR2, LAMA1, LINGO4, LIPE, LRBA, LRFN2, LRRC47, MAGEC1, MAN2B2, MAP3K1, MAP3K10, MAP3K15, MAP3K19, MAP3K5, MAP3K6, MC3R, MCRS1, MFSD6L, MIP, MMRN1, MTA3, MTIF2, MUC12, MUC16, MX1, MYH13, NAGLU, NALCN, NCAM1, NEFL, NF1, NF2, NKRF, NLGN3, NLRP3, NLRP5, NLRP6, NR4A2, NXT1, OR10G9, OR13C4, OR14A16, OR1D5, OR2A14, OR51D1, OR51G2, OR8H2, OR8H3, OR8K1, OR9K2, P2RX3, PADI1, PASD1, PCDHGA4, PCDHGB7, PDE8B, PDGFRA, PGLYRP2, PHEX, PIK3R1, PKHD1, PKHD1L1, PLA2G4F, PLAGL1, PLCG2, PLD4, PLXNA4, PPA2, PPEF2, PPP1R3A, PREX1, PRKAG3, PRKCB, PRKD1, PRPS1L1, PRUNE2, PTEN, PTGIS, RADX, RALGAPA1, RALYL, RASGEF1B, RBAK, RBM19, RELN, RHOB, RICTOR, ROBO3, ROS1, RUNX3, SACK1C, SCN9A, SEMA5A, SERPINB6, SESN3, SGPP2, SH3KBP1, SH3PXD2A, SIGLEC8, SIRPB1, SLC22A9, SLC26A5, SLC2A7, SLC6A5, SLC9A4, SMU1, SPATA31E1, SPTBN4, SRRT, STAG2, STRC, SYNE1, SYT16, TAS2R39, TBX20, TEX13B, THRA, TICRR, TMC7, TP53, TRIM71, TRPA1, TRPC7, TSC22D1, TSHZ1, TTC13, TTF2, TTN, U2SURP, UBE2D1, UBR4, UGT2B28, UPRT, USF1, VAV1, VSTM2A, WDR26, WDR44, WNT2B, YKT6, ZC3H12B, ZFHX4, ZKSCAN2, ZNF100, ZNF17, ZNF19, ZNF322, ZNF518B, ZNF544, ZNF836, ZPBP
Column: NIHMS60838-supplement-Supplementary_Data_2.xlsx-SupplementaryData2-Unnamed_3
Caption: less well covered by the commercially available exome capture reagents used in this study (**Supplementary Data 2**)

Paper: PMC4338529
